Source: Rummagene, which extracts columns of genes from supplementary tables. Genes are given as human symbols even where the study used another organism, and not in the table's order.

Genes (6): XRCC3, RAD51C, ZRANB3, SMARCAL1, HLTF, XRCC2
Column: 44319_2025_497_MOESM1_ESM.docx-0-shRNA

Paper: PMC12331980
